Paper: PMC6389660 (part 3 of 3)
Source: Rummagene, which extracts columns of genes from supplementary tables. Genes are given as human symbols even where the study used another organism, and not in the table's order.

Column: Data_Sheet_2.xlsx-Ob_Nw-Unnamed_9
Caption: information such as genomic position, strand and transcript type when available, are shown in **Supplemental Data 2**  Click here for additional data file
Genes (286): ACOX3, MAP4K2, ELP3, PSMA2, CUL9, CYTH4, RFC2, GPSM2, EOGT, TM2D1, TAMALIN, NAPA, PAXIP1, ALDH3A2, CCDC106, ZNF383, IDO1, TM7SF3, ACOT9, ARF1, FAM47E-STBD1, DMTF1, AP2B1, FMO5, HCFC1R1, EIF3G, ALMS1, GTF2A2, ORC4, DNAJC10, PPP1R13L, LRCH4, HM13, MMS19, FBXO27, KHNYN, DDX50, ACTN1, SLC27A6, PSEN1, RHOQ, USP16, DDAH2, RIPK3, RASL11A, STK25, RAB38, TSHR, UBE2D3, SPART, CCL20, PRDM1, AKR1C1, TMEM259, SPATA13, HTRA2, THAP8, FKBP5, GRAMD1B, SHF, SLX1A, UBR5, TBC1D14, RCSD1, FKBP1A, NAB1, IRF9, DIS3L2, LEP, LIN54, ARHGEF1, GDI2, SLC39A10, FAAP20, S100PBP, ECHDC2, ZNF391, SEC24C, ALDH7A1, IFIT1, SEC31A, POP5, PPP1R12B, MARCHF7, ACOT1, UTP15, ZNF345, CD9, STK11, ZNF501, CCDC69, FANCD2, CCDC88A, CHKB, GATA2, DEMA1, SERF1B, FUBP1, ARV1, LDHD, FSTL1, RNASEK, UBE2E3, LRRC37A2, CALM3, THRA, IL18, PCDH1, MAP3K10, HERPUD1, WDR25, ECM1, ANKS3, AP5S1, SCP2, MORN1, HUWE1, UBE2D1, U2AF1L4, ARAP1, RFNG, TRIM28, CLTA, PKN1, COL12A1, HOMER3, ELP5, CAPN10, ZNF880, LDHB, YIPF2, LAT2, MRTFB, TSR3, ACAD10, ZDHHC16, GTPBP3, COPE, FCGRT, STAMBPL1, ARHGEF9, SRA1, ALG3, TBC1D10A, SPRED3, IGF1, FAM241A, MRPS33, RBM24, STK26, BMP3, NFATC2, PYCARD, S100A16, CTU2, FHL1, ACACB, GSE1, VPS37A, PKDCC, MAGOHB, AUP1, MECP2, RPS17, OCIAD1, MPHOSPH10, USP48, KCTD1, HLA-F, NCAPH2, USP3, NELFCD, CWC22, CD36, NT5C3A, XAF1, MTG1, SNRPD3, TFG, AIDA, MRPS34, CMC1, ADGRL1, EMC9, SLC35B1, RPRD2, ZNF45, MBNL1, LMCD1, ZNF200, KLC1, ILF3, JAGN1, NUP98, LRFN5, FIGNL1, SRPX, PPDPF, NDFIP2, PSMA1, FYN, HS6ST1, IARS1, DCTPP1, RNH1, NR1H3, DUS1L, PYGO2, SRM, TNIP1, RIC1, C3, MAP3K13, ABCA10, LENG8, ISCU, RAB10, CDC14B, FHL2, GOLGA6L4, PAQR3, ITGA1, NID2, PRELID2, SLC25A33, SLFN11, STN1, RHOT1, DENND4C, NGLY1, L3MBTL2, CA3, SSBP1, AGO3, TAGLN, ABLIM1, RNF7, ENPP2, PEPD, PRG4, NT5C3B, SLC29A4, CRIP2, N4BP1, NFATC1, IQCE, AGPAT3, MASTL, GYPC, TPP1, CEMIP2, CABLES1, UBE2H, MDH2, DEK, HPGD, EMC8, LTBP2, IL1RAP, TIMCC, PDE4DIP, MEDAG, GMPR2, ROGDI, RASGRF2, BATF2, NELFE, PDE7A, CCNDBP1, ADIPOR2, PTP4A2, THAP1, SAFB2, SLC22A17, SPATA7, TBC1D1, UBXN1, FUOM, NUDT21, VPS45, WT1, LAMTOR4, MEST, TSPAN5, TCTN1, MED15

Column: Data_Sheet_7.docx-0-Gene_Symbol
Caption: The complete list of genes and probes for real-time qPCR analysis is shown in **Supplemental Data 7**  Click here for additional data file
Genes (90): NOTCH4, ACACB, ILF3, SMAD6, FAT1, CD9, NFATC1, ITGAV, BMPER, PTEN, PDP1, SERPINB2, CCL20, LPIN2, SCD, CD36, ACACA, ECM2, PDK2, PDK4, SREBF1, SLC2A5, CITED2, CAST, CCND1, LTBP2, TGFBR3, PIK3R1, SPARC, AKT2, ALDH2, SERPINF1, VASP, ADIPOQ, FYN, PIK3C3, IGF1, ALDH3A2, ADAMTSL4, FOS, TGFB1, ECM1, COL12A1, PCK1, FADS1, TNFSF10, ADIPOR2, MTHFR, SOD2, LEP, MRTFA, IL32, HP, FADS2, TGFBR2, LITAF, C1QTNF1, SPP1, ALDH7A1, GNAS, BMP3, LDHB, BMAL1, ACVRL1, ANXA2, DDR1, IL6ST, RBP4, PDGFB, CALM3, TNC, NFATC2, LIPE, ANGPT1, SMAD2, PCK2, PIK3CD, TTN, VEGFA, COL18A1, COL6A3, FGF1, FASN, COL4A2, CAPN10, ANXA6, SMAD4, OPTN, NFATC4, PLIN1

Column: Data_Sheet_5.xls-Shared_genes_Ob-NwCRC-Supplemental_Data_5_GO_and_KEGG_Pathway_enrichment_analysis_of_DET_shared_by_different_conditions
Caption: NwCRC/Nw shown in Figure 3A, focusing on the overlapping regions. Results are listed in **Supplemental Data 5**  Click here for additional data file
Genes (213): COL12A1, GATA2, MED15, TPP1, TRIM28, IDO1, RBM24, RPS17, ITGA1, CABLES1, ENPP2, ZNF880, ACAD10, PSEN1, ALMS1, THRA, RASGRF2, NDFIP2, FANCD2, RNH1, SAFB2, IGF1, STAMBPL1, RASL11A, TMEM259, IFIT1, ZNF45, PAXIP1, MASTL, IARS1, HERPUD1, MDH2, PTP4A2, RIC1, NT5C3A, DMTF1, NFATC2, NUP98, SPATA13, CTU2, HM13, PCDH1, SPRED3, MBNL1, DDX50, NCAPH2, SPATA7, RCSD1, FKBP5, FAM241A, ACOT1, LRRC37A2, SLC25A33, SEC31A, TCTN1, TSHR, MTG1, CCDC106, IL18, CAPN10, AKR1C1, ISCU, MORN1, ROGDI, SNRPD3, CWC22, VPS37A, HS6ST1, MRTFB, SPART, PRDM1, RNF7, BATF2, DUS1L, LAMTOR4, PAQR3, ORC4, SSBP1, ZNF391, UBE2D1, UTP15, GPSM2, YIPF2, GTF2A2, RAB10, THAP1, SERF1B, USP16, TNIP1, ABLIM1, UBXN1, DEK, EOGT, TIMCC, MEDAG, STK26, RAB38, HCFC1R1, PKDCC, IRF9, LMCD1, PSMA2, ZNF200, SCP2, MAP3K13, WT1, UBR5, S100A16, NAPA, ARHGEF9, ACOX3, TM2D1, DEMA1, ACACB, MPHOSPH10, CCNDBP1, SRPX, NUDT21, MECP2, HLA-F, JAGN1, N4BP1, NELFE, GDI2, PYCARD, USP3, MAP3K10, ELP3, CUL9, GTPBP3, SLC35B1, ECHDC2, AGO3, ZDHHC16, ACOT9, UBE2H, USP48, STN1, ABCA10, FIGNL1, DENND4C, RFC2, LENG8, HOMER3, FMO5, TSR3, FSTL1, ARAP1, PYGO2, EMC9, TBC1D14, MAGOHB, NAB1, MRPS34, RPRD2, KCTD1, DNAJC10, PDE4DIP, PPDPF, IQCE, LIN54, LEP, LRFN5, FBXO27, SRM, CLTA, SHF, CMC1, UBE2D3, ARF1, WDR25, FCGRT, S100PBP, THAP8, LDHB, PKN1, DDAH2, UBE2E3, COPE, CALM3, NID2, GMPR2, CRIP2, GRAMD1B, PPP1R12B, IL1RAP, ARV1, SLC27A6, AGPAT3, DCTPP1, TFG, RHOQ, EMC8, ARHGEF1, SEC24C, FKBP1A, C3, DIS3L2, NGLY1, TBC1D1, FHL1, CD36, NELFCD, ZNF501, PRELID2, GYPC, LRCH4, OCIAD1, SLC22A17, TAGLN, STK11, SLX1A, GOLGA6L4

Column: Data_Sheet_5.xls-Shared_genes_Ob-NwCRC-Unnamed_1
Caption: NwCRC/Nw shown in Figure 3A, focusing on the overlapping regions. Results are listed in **Supplemental Data 5**  Click here for additional data file
Genes (414): SNX17, TRABD, DCN, LDAH, AAGAB, SEL1L3, KDM4B, CTSV, RPS18, REC8, WASF1, TGFB3, TANGO2, PAM, ABL2, ZNF251, TIMM44, ANKRD46, CHMP3, FAM47E, MAN2A2, PNPLA8, NR4A1, CD53, GCFC2, CTSB, TNFSF10, LAMB2, PGS1, AFMID, HAUS5, TRMT9B, TTN, BCOR, TXNDC11, PSMG1, CHD8, RLIG1, LMNA, CLPTM1L, ARID3B, BCAP31, HNRNPH3, DYM, ETFA, INTS6, GPBP1L1, EPHB6, LETMD1, PGM1, MRPL20, GOLGA2, FCGR2B, SAT1, THNSL2, CARS1, ELOC, MFGE8, PDCL3, TMEM204, ISLR, MPI, GRK2, TFAP2C, ARHGEF18, TOMM40L, PRKAG2, CLDN12, ATP2B4, APRT, MPV17, TCHH, VPS13D, CREB1, ACVR1, ARHGAP30, IAH1, BAZ2A, SDR39U1, ABCA2, NNT, LRRN4, SPX, TEF, SLC39A7, VPS53, AMPD2, SH3BP5, PSME3IP1, GCNT1, MS4A6A, NCF4, MUC16, KIAA1217, TGFBR2, DSP, INPP5D, RRAGB, CD2, NCEH1, PSAP, ANKMY2, NKIRAS1, RSBN1, PPP1R8, TUSC3, PRIMPOL, ZNF3, SEC31B, CCR7, CHCHD6, DHRSX, DDX42, HLA-B, FAM193B, NXT2, DOC2B, ZBTB2, SEPTIN9, LGALSL, CNN2, FAAH, TLE3, NRF1, RNASE1, MERTK, ACADVL, LRIG1, NOMO3, PCID2, ADH1B, PDE1A, PLD3, DOK3, WDR81, POLD1, DIO2, TENT2, SMOC2, MAZ, RBM26, ALDH1A2, TPT1, IGSF8, CLIP1, ANAPC16, MRTFA, ANXA6, CPNE1, VAMP8, FCGR3A, ZKSCAN1, KIF1B, BEX4, NHLRC3, DZIP3, LARP7, NAPG, KTN1, LRPPRC, ZMIZ2, FCHO1, LGALS9, MSH6, PHF11, GLT8D2, CFI, MAGED1, APOBEC3G, FOXN3, CXCR6, ETV2, MDC1, TPSAB1, TRA2B, SGCE, DENND4A, SLC35H1, SH3D19, DMXL1, DDX5, ZNF664, PHLDA3, SLC25A16, MAPRE3, DUSP3, EPB41L1, KAT6B, ABHD5, EPC1, SLC35E1, TMEM63B, CPXM1, CCR5, CEP63, ENTREP1, TM9SF1, HSPA4, GPR132, NSD2, LSAMP, CNPY3, FAM13C, PCYT2, SYN1, OLFML2B, PLIN1, CCNG1, RFTN1, RPS16, KDM8, LRRN1, ACTG1, CYP2S1, ADAM15, MRRF, IQGAP2, FZD6, TMEM59, OTUD6B, ABITRAM, CTPS2, NAP1L3, POLR2J3, KDM6A, PLEKHM1, RBBP6, DPH1, COQ10B, ZNF559, NFKBIZ, RIN3, MPPE1, MLST8, TBCB, ABL1, DCAF6, SETD6, SMARCD3, PTCD2, ATP5F1A, BRD1, UPRT, RBBP8, MRPS30, ARMCX5, GFUS, BUD31, CLN3, CHD4, AMZ2, MRPL37, ENTPD4, RUSF1, ATP8B4, CLDN15, SNX10, CAST, POLR1D, PHF20L1, RNF38, SORBS3, ANXA8, HGS, NOP56, AK2, STAT1, TMEM214, SLC4A2, NAALAD2, ZNF117, LY75, BIRC6, PCGF1, ATP1A4, CEP120, PIGA, MRPL43, ECSIT, PCGF5, RTTN, OGFOD1, CWF19L2, SPATA2, NECAP1, DMAC2L, HSD17B4, ANXA2, RPS6KA1, HSPA2, FAM120AOS, IGSF3, PI4KA, ADAMTSL4, ZNF334, SLC12A4, KHNYN, TYK2, ARL16, RNFT1, SH3PXD2B, ZNF433, LIAS, TGFB1I1, TMEM129, OCRL, SH3GLB1, NXPE3, PEAR1, PPP1R26, FTSJ1, EXOC3, GNB2, NUTM2A, SNX16, P3H1, TMEM231, SNCAIP, CLCN7, LRRN3, TMEM14B, ZNF668, PIP4P1, SFXN4, YWHAZ, SERPINA3, AK3, CTH, ANGPT1, RALY, SMAD6, TMEM8B, MGAT1, GLYR1, ELP6, CITED2, PLEKHA4, RCOR3, PIK3CD, ELF2, HNRNPUL1, KLF4, N4BP2L2, AFG2A, RNF123, STARD13, KLHL13, CRBN, DCAF8, NSMCE2, ECM2, SANBR, P4HB, PFAS, NEK9, TM2D3, PHLDB1, CYBRD1, RAPGEF4, CCND3, CGRRF1, CBY1, GBP2, HSPH1, TMEM234, MSLN, NRDC, USP34, PARP3, USP45, C2, OAZ2, ENOX2, SH3YL1, SRSF5, CTNNBL1, PTPRU, ENY2, ABHD6, PLA2G15, EFCAB6, ANAPC5, EPPK1, KANSL1, SCUBE2, PATZ1, ERI1, VEZT, WNK1, PARD3B, TALDO1, ZNF525, NFATC4, PREB, NACA, PHYKPL, UTP4, LARP4, PSMC6, POMT2, ADGRD1, PCK1, NRM, KRCC1, ACP1, RNF40, AIF1L, LGMN, NDUFV1, OGN, SEPTIN11, SPRED1, RBMS3, ATRN

Column: Data_Sheet_5.xls-Shared_genes_Ob-NwCRC-Unnamed_2
Caption: NwCRC/Nw shown in Figure 3A, focusing on the overlapping regions. Results are listed in **Supplemental Data 5**  Click here for additional data file
Genes (64): TM7SF3, SLC29A4, SRA1, HPGD, LAT2, SLC39A10, XAF1, RFNG, ADIPOR2, HTRA2, ADGRL1, CCL20, ALDH7A1, ELP5, AIDA, PEPD, ECM1, MEST, LDHD, NR1H3, TSPAN5, STK25, BMP3, PPP1R13L, ACTN1, RHOT1, FAM47E-STBD1, FHL2, CYTH4, FAAP20, CCDC69, CHKB, FUOM, ALDH3A2, KLC1, AP5S1, TBC1D10A, AP2B1, ILF3, AUP1, PRG4, NT5C3B, CCDC88A, PSMA1, SLFN11, U2AF1L4, MARCHF7, EIF3G, FUBP1, ZNF383, POP5, MMS19, CA3, GSE1, RNASEK, FYN, TAMALIN, L3MBTL2, PDE7A, LTBP2, NFATC1, CD9, ZNF345, RIPK3

Column: Data_Sheet_5.xls-Shared_genes_NwCRC-ObCRC-Supplemental_Data_5_GO_and_KEGG_Pathway_enrichment_analysis_of_DET_shared_by_different_conditions
Caption: NwCRC/Nw shown in Figure 3A, focusing on the overlapping regions. Results are listed in **Supplemental Data 5**  Click here for additional data file
Genes (510): PLSCR4, YIPF6, ATXN2L, EIF2A, IST1, PCDH18, RPRD2, TBX19, TBCK, EDA, DNAJB4, SPARC, NCOR2, HDAC7, SRPX, NUP54, TMEM250, GGA1, FKBP5, LMCD1, ZC3H15, KLC2, ALDH2, PDGFB, ESD, NID2, DRC11, AP3D1, IL1RAP, JOSD2, HNRNPU, NOTCH4, CTBP1, CFAP410, PPDPF, YBEY, ITGAV, MRPS34, PMP22, LRP3, INSIG1, FGD5, MTNAP1, RASL11A, GNB1L, EMC9, TFG, CMC1, NAGK, VCF2, DCUN1D1, DENND4B, AKAP7, GPBP1, STEAP1, RHOQ, WAC, EIF5AL1, SIDT2, UBL5, NCAPD2, DEMA1, RABGEF1, EIF2AK1, KLHDC8B, MYH1, PML, SPART, ATRX, RFXANK, ZC3HC1, TM7SF2, MAP1LC3A, GPN1, SMAD2, SGSM2, MEDAG, SELE, HSP90B1, FHOD3, C2CD2, ARHGAP33, PLXNA4, KIZ, MDM2, TNFSF12-TNFSF13, SPEN, OXLD1, MED18, SRGAP2, SSH2, ZNF426, GTPBP3, RPL9, NSMF, TMEM175, KLHDC4, TMEM100, ST6GALNAC6, HUWE1, HROB, ASS1, AGFG1, PTBP1, DMTF1, PKD1, PCOLCE2, TYMP, DENND2D, ARL4A, TNS2, RBCK1, ORMDL3, NSA2, HSF4, HOXA3, COL18A1, DCAF11, RETSAT, C19orf47, XPC, GPD1, TRAPPC12, MYBBP1A, SLC38A2, ROGDI, VWCE, ADIPOQ, PIK3C3, RER1, ZNF513, ZNF391, FMO5, LRCH4, ARHGEF1, NELFE, DCXR, HELQ, DUSP10, SHFL, NFXL1, SSBP1, PGLS, TCAF1, ACACA, SARS2, NOS3, YIPF2, UIMC1, HIBADH, MICA, TMEM259, CDK11B, ITFG1, PKN1, EXD2, VPS51, IFI27L2, STRAP, FGFR1, MRAP, TIRAP, SKIC2, HS6ST1, TRIM28, TBC1D23, COASY, ACKR3, ASAH1, N4BP1, SLC25A33, HSPA12B, UBE2D1, LEO1, MSRA, NHEJ1, GPR108, LOX, DGCR2, DBNL, BIN1, ATP5PO, COBLL1, NUBP2, RNF135, CSF3, RPS6KA3, RPS17, AZI2, CEPT1, SEL1L2, GPS1, ITIH5, AMACR, NOP53, C1D, CEMIP2, SERPING1, CES1, PGAM2, TAF8, IDS, TIMCC, PSEN2, FCSK, CLSTN2, MOCS1, NUB1, IFIT3, PSMB5, DDX49, MOCS2, APCDD1, AFAP1L1, ITGA8, USPL1, WEE1, DCTPP1, UGP2, CC2D1A, TRAP1, CREBBP, CCDC106, STRADB, CTU2, RNF138, SALL2, TTI2, MAN2C1, MACROD2, UBA3, AGTPBP1, CTAGE8, RPUSD3, METTL23, GPT, ARHGEF7, CCDC125, TXNL4A, COL4A2, SLC35B1, A4GALT, CTNND1, DDX50, ZDHHC16, IL6ST, BAG1, PALM, SLC35A3, TMEM208, HSF2, NEK1, EPS15L1, ATP2C1, ACACB, GCLC, PCK2, FYB1, RPS13, HM13, PLA2G4C, DPP3, ATXN10, PABPC4, HECTD3, ASNS, TRMT2B, SAMD9L, DDTL, CADPS2, POLR2E, HLA-DPB1, CDS2, ARHGEF9, S100PBP, UBE2D3, MTA2, NGLY1, KLF3, RALGAPA1, C1QTNF1, NF1, ARMC5, HP, TRAPPC14, RCHY1, COL12A1, ELP2, SNRNP35, TMEM205, SOD2, CCL13, SERPINF1, XRCC6, SLC22A17, ADCY3, HEMK1, DGCR6, NAPA, DSTYK, AKT2, USP22, PPAT, SSH1, GRAMD1B, EHD4, B2M, VPS8, PPP1R12B, PPP2R5C, PYGO2, EIF4A1, THADA, XPNPEP1, UAP1, RASGRF2, PALM2AKAP2, PACRGL, SEC31A, WDR91, MFN2, CD164, PLAGL1, KLHDC2, PRLR, ATG14, C6orf89, S100A1, IER3, TIPARP, SMARCAD1, CSNK2B, MGME1, LDHB, HEBP2, DLG1, CCN1, ABCG2, DDR1, AGAP1, MORC4, ZMYM2, SRRM2, AHR, TMEM184B, RPS2, USP48, FBXL5, LRRC45, ZNF300, VPS45, HLA-F, DUSP8, OPTN, WDR25, NAIP, ZDHHC2, PSMD11, UBE4B, SLC75A1, EIF2B5, SPRING1, ITPRIP, CENPC, PTPDC1, FANCC, TTLL5, SPOP, TRIO, NCKAP1L, MED16, OGDH, EMC8, FBXW11, LCORL, SEMA3F, SIVA1, CEP164, IGF1, LIPE, PPP1R36, DCUN1D3, C3, RAB38, HOMER3, TLCD4, PIAS4, FBXO27, TET2, NUP93, TBC1D14, RPS9, CWC27, GTF2F1, FAM13A, ARID1A, ABCA8, CSDE1, RUVBL2, TOM1L1, PTMA, TAF11, OGG1, SLX1A, IDO1, TNFAIP6, PFKFB3, PMEPA1, MPDZ, GALNT1, GTF3C2, TNIP1, BCL7B, NDFIP2, ABCA7, SLC5A6, REV1, LENG8, HMGCR, INTS3, GDPD5, SESN1, HADHB, DCUN1D2, CSNK1D, ANKHD1, DDX11, CRIP2, SREBF1, EHD1, PPP2R5D, JAGN1, CNIH4, HNRNPL, NFATC2, MPST, ACVRL1, ARMC8, ZNF586, CALM3, ZSCAN18, MT1G, LIPA, YWHAE, MINDY2, PKDCC, PIK3R1, SDHA, PAXIP1, CAPRIN1, SUGP2, DHX36, CARHSP1, NLGN4X, FCGRT, MARK1, ATG4C, PCDH1, SAP18, SRSF1, P2RY12, RALA, SCP2, IARS1, WIPI2, PNPLA2, GATA3, FAM241A, ITPA, DOCK8, LGALS3BP, ZNF749, ZBTB10, ACO2, RAB24, TRIR, ZNF704, TMEM132A, TADA3, CCAR2, UNG, SON, LRRC34, CWC22, FOS, HCFC1R1, MBOAT7, RACK1, HNRNPM, RAB28, SMIM8, RBM39, NLRC5, CYTH2, FMC1-LUC7L2, PANK4, MIF, RAB40C, CLDND1, FBH1, ZNF768, PARP2, ELP3, CACFD1, PDS5B, THRA, TSR3, GYPC, PTGES2, GNAS

Column: Data_Sheet_5.xls-Shared_genes_NwCRC-ObCRC-Unnamed_1
Caption: NwCRC/Nw shown in Figure 3A, focusing on the overlapping regions. Results are listed in **Supplemental Data 5**  Click here for additional data file
Genes (399): PSMC6, EPHB6, ENY2, BMP3, PREB, CITED2, AIDA, EPB41L1, ILF3, TANGO2, WNK1, TMEM8B, PI4KA, CYTH4, MUC16, INPP5D, ANKRD46, NRF1, ALDH3A2, HPGD, NEK9, SLFN11, ELF2, RNF40, CFI, GCNT1, HAUS5, SRSF5, CNN2, CD2, LAT2, ZBTB2, LY75, REC8, ANAPC5, CTNNBL1, MAZ, RIPK3, L3MBTL2, CCR7, NHLRC3, DCAF6, AK2, ELOC, CLIP1, BCOR, ZKSCAN1, NECAP1, PHLDB1, POLD1, VPS53, POLR1D, HSPA4, SLC39A7, HNRNPUL1, IGSF8, RBMS3, BCAP31, ADGRD1, SYN1, CRBN, CARS1, ETV2, SERPINA3, ABCA2, MAGED1, TM2D3, SH3YL1, POP5, SCUBE2, MRTFA, SH3BP5, SLC4A2, PCGF1, GSE1, MRPL20, CLDN12, BEX4, CCDC69, PFAS, HTRA2, CHD8, IQGAP2, AUP1, MRPL37, MAN2A2, ANXA6, CWF19L2, LSAMP, NFATC4, PSAP, PLIN1, TAMALIN, SPRED1, OTUD6B, CCND3, P3H1, PDE7A, AK3, NKIRAS1, SEPTIN11, TIMM44, ABHD6, RTTN, NNT, ERI1, NAALAD2, RBBP8, CPNE1, LAMB2, PHF11, TMEM231, FCHO1, DMAC2L, YWHAZ, ALDH1A2, HSD17B4, FAM47E-STBD1, ENTREP1, AFMID, CHKB, THNSL2, CYBRD1, PHYKPL, OCRL, GRK2, SFXN4, TCHH, MDC1, FAM193B, KLHL13, WDR81, CLN3, GLT8D2, BUD31, KANSL1, CNPY3, SNX17, TOMM40L, NUTM2A, VAMP8, PLD3, ZNF525, ARHGAP30, MSLN, PLEKHM1, SAT1, ANXA8, FUBP1, ADAMTSL4, PHLDA3, OGFOD1, FAM47E, SORBS3, FCGR3A, LRRN3, BAZ2A, RNF123, PRIMPOL, LRRN1, MRRF, PARD3B, VPS13D, MARCHF7, PLA2G15, ZNF433, ZNF334, SMOC2, APOBEC3G, TMEM234, KLF4, RNFT1, ZNF3, MSH6, DUSP3, TALDO1, USP34, ZNF251, SETD6, SLC39A10, TEF, RAPGEF4, IAH1, USP45, AP5S1, CCR5, COQ10B, VEZT, KAT6B, TXNDC11, KTN1, FUOM, EXOC3, ANGPT1, STARD13, RNASEK, RLIG1, SEC31B, PPP1R8, SEL1L3, CCNG1, ANAPC16, TMEM129, ABITRAM, PGM1, ABHD5, DOK3, LGALSL, MPPE1, TMEM59, FZD6, NAP1L3, NRDC, TTN, ELP5, KIAA1217, ACP1, ZMIZ2, MPI, RIN3, DENND4A, CTSB, DDX42, FAAH, PATZ1, KRCC1, CCDC88A, RHOT1, OGN, TMEM14B, DOC2B, TFAP2C, RALY, EIF3G, PSMG1, SLC29A4, LDAH, TMEM63B, ABL1, AMZ2, ECSIT, DHRSX, CLPTM1L, AFG2A, CEP120, NXT2, UPRT, MS4A6A, EPPK1, CTH, PARP3, TGFB3, CA3, DPH1, LARP7, DCN, TSPAN5, ZNF559, TLE3, XAF1, CGRRF1, ZNF668, HSPA2, SLC12A4, RUSF1, OLFML2B, PDE1A, ABL2, FAM13C, GFUS, SH3GLB1, RFTN1, EFCAB6, CHD4, LETMD1, ELP6, DZIP3, RPS16, MPV17, ACVR1, SANBR, GPR132, SNX10, FCGR2B, ATP5F1A, CHMP3, RPS6KA1, DSP, RBBP6, NR4A1, SGCE, ISLR, HGS, SNX16, SH3PXD2B, NXPE3, NR1H3, STAT1, AP2B1, RNASE1, WASF1, AMPD2, CEP63, PPP1R26, ECM2, NOMO3, NSD2, LRIG1, NFKBIZ, HSPH1, ARL16, LRPPRC, BIRC6, CXCR6, SMAD6, DDX5, LIAS, PCGF5, KHNYN, SPX, DIO2, RCOR3, EPC1, SLC35H1, OAZ2, CLDN15, GOLGA2, NSMCE2, PTPRU, NAPG, CPXM1, PGS1, TYK2, MAPRE3, RNF38, NT5C3B, TUSC3, UTP4, TPSAB1, HLA-B, PNPLA8, DMXL1, TGFBR2, ARMCX5, PCID2, SH3D19, ETFA, CTSV, CYP2S1, LRRN4, STK25, C2, TRMT9B, ANKMY2, KDM6A, NDUFV1, PCYT2, PHF20L1, ADIPOR2, RBM26, KDM8, NCEH1, NCF4, ATRN, ZNF383, PEAR1, ARID3B, SNCAIP, FHL2, PCK1, GLYR1, GCFC2, PIP4P1, ENTPD4, ATP1A4, PRKAG2, KDM4B, LGALS9, TENT2, PLEKHA4, CLCN7, SMARCD3, SLC25A16, ZNF117, PAM, SEPTIN9, TGFB1I1, PTCD2, CBY1, PSMA1, PIGA, ECM1, INTS6, BRD1, FAM120AOS, PSME3IP1, PIK3CD, MERTK, RSBN1

Column: Data_Sheet_5.xls-Shared_genes_NwCRC-ObCRC-Unnamed_2
Caption: NwCRC/Nw shown in Figure 3A, focusing on the overlapping regions. Results are listed in **Supplemental Data 5**  Click here for additional data file
Genes (79): TNFSF10, ZNF345, TBC1D10A, MGAT1, NRM, FOXN3, CCL20, ADH1B, ADAM15, TPT1, SLC35E1, MRPS30, POLR2J3, ATP2B4, U2AF1L4, MEST, SRA1, CD53, FTSJ1, PDCL3, FAAP20, GNB2, SDR39U1, NACA, APRT, ALDH7A1, CTPS2, RRAGB, TM9SF1, LMNA, CHCHD6, TMEM214, P4HB, CAST, HNRNPH3, TBCB, DYM, ZNF664, NOP56, GBP2, NFATC1, PEPD, MFGE8, LTBP2, TMEM204, POMT2, IGSF3, ATP8B4, LGMN, PPP1R13L, KLC1, AIF1L, ADGRL1, CD9, ACTG1, LARP4, TRA2B, ARHGEF18, N4BP2L2, TM7SF3, RPS18, DCAF8, GPBP1L1, MMS19, LDHD, KIF1B, TRABD, ACTN1, ENOX2, MLST8, ACADVL, RFNG, PRG4, AAGAB, ANXA2, CREB1, MRPL43, FYN, SPATA2

Column: Data_Sheet_5.xls-Shared_genes_Ob-ObCRC-Supplemental_Data_5_GO_and_KEGG_Pathway_enrichment_analysis_of_DET_shared_by_different_conditions
Caption: NwCRC/Nw shown in Figure 3A, focusing on the overlapping regions. Results are listed in **Supplemental Data 5**  Click here for additional data file
Genes (479): TCAF1, SUGP2, ZNF513, ABCA8, SMARCAD1, RPS9, TYMP, TTI2, TMEM204, BAG1, CEP164, APRT, DUSP10, AGTPBP1, MDM2, ZNF749, ITIH5, ZNF704, DCAF11, DCUN1D2, SEMA3F, AFAP1L1, NLRC5, GATA3, TNS2, NSMF, ARL4A, ACKR3, SAMD9L, SRGAP2, UIMC1, MGAT1, WEE1, IST1, HSP90B1, CARHSP1, ACO2, ASS1, CREBBP, KLF3, VPS45, CWC27, AGAP1, CENPC, RBM39, ITFG1, MAN2C1, HMGCR, HNRNPM, GTF2F1, ACVRL1, MRPS30, AP3D1, VPS8, ITPRIP, ZSCAN18, RALA, ACADVL, N4BP2L2, ARHGEF18, RPUSD3, RRAGB, EIF2B5, KLC2, CTAGE8, SPOP, FBXW11, ZDHHC2, ATG14, TMEM100, SESN1, MTNAP1, UBE4B, OGG1, PPAT, SHFL, IFI27L2, TBX19, EIF5AL1, NRM, CSNK2B, FCSK, PALM, LIPE, PSMB5, HDAC7, YWHAE, SSH2, MED18, UBA3, SERPINF1, SKIC2, ASAH1, B2M, RCHY1, LGMN, GNAS, DCAF8, LMNA, TTLL5, GPN1, FBH1, FAM13A, ATP5PO, HSF2, PABPC4, SARS2, HLA-DPB1, GDPD5, RACK1, DCXR, SPEN, MYBBP1A, TRAPPC12, MPST, JOSD2, WIPI2, PFKFB3, MOCS1, POLR2E, PALM2AKAP2, MED16, AZI2, LRRC34, TIPARP, GNB2, LOX, AKT2, RABGEF1, UBL5, ITGAV, ATG4C, FOXN3, TBCB, NLGN4X, SRSF1, GPT, TNFSF12-TNFSF13, ARHGAP33, TRMT2B, CSNK1D, NCOR2, SELE, HSF4, CTBP1, LGALS3BP, DDTL, ZNF426, SLC35E1, FMC1-LUC7L2, SPATA2, ITGA8, COASY, CACFD1, CSDE1, C1QTNF1, ADCY3, NOP53, HNRNPH3, TAF11, NEK1, SMAD2, UNG, PIK3C3, NOS3, APCDD1, NOTCH4, MSRA, DBNL, CCL13, CTPS2, PSMD11, AGFG1, EIF4A1, FYB1, NAIP, ZBTB10, RER1, TM9SF1, RNF138, LRP3, STRADB, CFAP410, EHD1, DENND2D, EIF2AK1, PGAM2, TRA2B, XPC, HP, RUVBL2, CDS2, NSA2, SNRNP35, CLDND1, USP22, SDR39U1, CYTH2, ZNF768, CHCHD6, PGLS, DDR1, CSF3, CLSTN2, TM7SF2, CTNND1, ST6GALNAC6, DNAJB4, VCF2, KLHDC2, SREBF1, SIVA1, AIF1L, KLHDC8B, CCN1, ELP2, DDX11, COBLL1, MTA2, ARID1A, MGME1, DOCK8, GPR108, TOM1L1, SMIM8, DHX36, ARMC8, FOS, NCAPD2, MINDY2, AHR, STRAP, MFGE8, PLXNA4, SLC75A1, S100A1, PPP2R5D, ATP2B4, DSTYK, BCL7B, GNB1L, ASNS, PACRGL, SSH1, IER3, GPS1, TMEM184B, REV1, UGP2, ORMDL3, MPDZ, ANXA2, DGCR2, NF1, LCORL, HNRNPU, GGA1, COL18A1, NUB1, LIPA, SDHA, IL6ST, OPTN, MT1G, MRAP, CD53, CREB1, TRABD, ZNF664, TRAPPC14, PRLR, GTF3C2, TADA3, CNIH4, MARK1, ATXN10, ABCA7, RALGAPA1, TMEM250, RFXANK, DLG1, MIF, ARHGEF7, CAPRIN1, IDS, TMEM214, RPL9, ABCG2, PARP2, RAB28, TPT1, EIF2A, EPS15L1, C6orf89, LEO1, NCKAP1L, PCDH18, PTBP1, SLC5A6, PPP2R5C, SOD2, P2RY12, USPL1, PANK4, LRRC45, FBXL5, DUSP8, RAB24, GALNT1, VPS51, TLCD4, PCOLCE2, ADIPOQ, ATRX, OGDH, CEMIP2, DPP3, TNFAIP6, PML, TAF8, POMT2, TNFSF10, TET2, RPS6KA3, RAB40C, EXD2, ARMC5, EHD4, UAP1, ACACA, NUP93, TMEM205, PTPDC1, AKAP7, SERPING1, CAST, KLHDC4, NUBP2, GPBP1L1, FHOD3, ATP2C1, TRIR, ESD, PLA2G4C, YIPF6, SIDT2, PDGFB, IFIT3, NFXL1, ATXN2L, TMEM132A, CD164, ITPA, KIZ, INTS3, CEPT1, SGSM2, TBC1D23, HADHB, TMEM175, INSIG1, METTL23, MORC4, XRCC6, ALDH2, HSPA12B, ANKHD1, MYH1, HELQ, HEBP2, AMACR, FGFR1, RPS2, CCAR2, SPARC, SLC38A2, LARP4, PCK2, TBCK, ATP8B4, PDCL3, GCLC, FTSJ1, NAGK, DYM, PLAGL1, TRIO, HIBADH, OXLD1, P4HB, VWCE, ACTG1, ENOX2, ZC3H15, CADPS2, MBOAT7, POLR2J3, SPRING1, NACA, C1D, HEMK1, CES1, MFN2, PMP22, PKD1, PTMA, RNF135, EDA, GBP2, SAP18, SON, RPS18, DDX49, CDK11B, CC2D1A, MLST8, TXNL4A, THADA, PIK3R1, NUP54, PPP1R36, BIN1, DENND4B, PDS5B, ZNF300, C2CD2, RPS13, TIRAP, DCUN1D3, PSEN2, KIF1B, PMEPA1, WDR91, PNPLA2, SEL1L2, RBCK1, FANCC, MRPL43, NHEJ1, GPD1, NOP56, C19orf47, HUWE1, WAC, DGCR6, DCUN1D1, MICA, GPBP1, CCDC125, ZC3HC1, TRAP1, ZMYM2, SALL2, A4GALT, FGD5, IGSF3, ZNF586, AAGAB, HECTD3, MAP1LC3A, HNRNPL, DRC11, STEAP1, YBEY, HROB, PTGES2, MACROD2, XPNPEP1, ADAM15, TMEM208, ADH1B, MOCS2, PIAS4, SLC35A3, RETSAT, PLSCR4, SRRM2, COL4A2, HOXA3

Column: Data_Sheet_5.xls-Shared_genes_Ob-ObCRC-Unnamed_1
Caption: NwCRC/Nw shown in Figure 3A, focusing on the overlapping regions. Results are listed in **Supplemental Data 5**  Click here for additional data file
Genes (167): USP3, HPGD, GATA2, GMPR2, GTF2A2, SPRED3, POP5, MTG1, ITGA1, NAB1, AGPAT3, TSHR, NT5C3A, CA3, CHKB, THAP8, BATF2, LRFN5, USP16, SAFB2, TPP1, TAGLN, MASTL, PDE7A, GSE1, IL18, PYCARD, LIN54, CABLES1, RNH1, UBR5, EIF3G, WT1, IRF9, NCAPH2, CCNDBP1, PSMA1, MARCHF7, UBE2E3, FANCD2, DUS1L, RBM24, DDAH2, TAMALIN, HERPUD1, ACAD10, STAMBPL1, RFC2, CYTH4, TSPAN5, SNRPD3, DENND4C, ORC4, MECP2, CUL9, SPATA13, TBC1D1, CCDC88A, CAPN10, STK11, AKR1C1, RIPK3, AP2B1, PTP4A2, GPSM2, ACOT1, VPS37A, KCTD1, ARV1, PSEN1, NUDT21, NT5C3B, STK26, FIGNL1, SLC39A10, SRM, RAB10, TM2D1, STN1, THAP1, OCIAD1, AUP1, MBNL1, COPE, UBE2H, FUOM, DNAJC10, ECM1, PDE4DIP, SEC24C, ABCA10, MAGOHB, HTRA2, ACOT9, SLC27A6, NUP98, GDI2, RHOT1, NELFCD, TCTN1, AGO3, SPATA7, FAM47E-STBD1, SLC29A4, ARF1, ZNF45, MRTFB, ENPP2, PSMA2, MAP3K10, UBXN1, S100A16, EOGT, ILF3, GOLGA6L4, CLTA, L3MBTL2, FKBP1A, BMP3, RNF7, ALDH3A2, ECHDC2, RCSD1, DIS3L2, SHF, LAT2, IFIT1, ZNF501, MAP3K13, ABLIM1, DEK, NR1H3, ZNF200, IQCE, PRDM1, MPHOSPH10, STK25, SLFN11, CD36, ZNF383, UTP15, FHL1, ACOX3, LRRC37A2, SERF1B, ALMS1, FSTL1, PRELID2, FUBP1, AIDA, ADIPOR2, MDH2, ZNF880, CCDC69, LEP, PAQR3, LAMTOR4, ELP5, MED15, RNASEK, XAF1, ISCU, MORN1, ARAP1, FHL2, AP5S1, RIC1

Column: Data_Sheet_5.xls-Shared_genes_Ob-ObCRC-Unnamed_2
Caption: NwCRC/Nw shown in Figure 3A, focusing on the overlapping regions. Results are listed in **Supplemental Data 5**  Click here for additional data file
Genes (110): SRA1, ACTN1, THRA, NAPA, RASL11A, COL12A1, RAB38, NGLY1, LDHD, PKN1, FAM241A, C3, NDFIP2, DDX50, ARHGEF1, PRG4, UBE2D3, LDHB, N4BP1, RPRD2, CALM3, NID2, GYPC, DMTF1, MEDAG, CTU2, ELP3, SRPX, SEC31A, ZNF345, RASGRF2, PPP1R12B, FAAP20, HS6ST1, ZDHHC16, PPP1R13L, UBE2D1, CWC22, IARS1, PEPD, TBC1D10A, TRIM28, S100PBP, DCTPP1, JAGN1, SLX1A, MMS19, CD9, SLC35B1, PPDPF, FMO5, GTPBP3, LENG8, LRCH4, SPART, RPS17, SLC25A33, EMC9, ADGRL1, LTBP2, NELFE, HM13, TM7SF3, IDO1, TSR3, KLC1, IGF1, TFG, IL1RAP, FCGRT, PAXIP1, HLA-F, SSBP1, MRPS34, SLC22A17, CCL20, PYGO2, DEMA1, HOMER3, ACACB, LMCD1, TIMCC, CRIP2, HCFC1R1, TMEM259, MEST, PKDCC, U2AF1L4, NFATC1, TBC1D14, ZNF391, FKBP5, USP48, ROGDI, GRAMD1B, PCDH1, CMC1, EMC8, YIPF2, CCDC106, FYN, ARHGEF9, RFNG, RHOQ, WDR25, NFATC2, ALDH7A1, SCP2, TNIP1, FBXO27

Column: fimmu-10-00265.nxml--FA_treatment; fimmu-10-00265.nxml--Unnamed_4
Caption: for RNASeq validation was assessed 18 h later by real-time qPCR. As shown in **Table 2**  PUFA modulation of selected adipocyte genes in lean and obese subjectsOb vs. NwGeneACACAPIK3CDADIPOR2FADS1LPIN2FADS2CD36DDR1COL4A2AKT2SMAD2ANGPT1CD9NFATC4ADAM15BMP3CASTLTBP2TNFSF10TNCCCND1SPP1HPIL6STFYNECM1
Genes (26): LPIN2, FYN, ACACA, ADIPOR2, NFATC4, BMP3, CD9, DDR1, SPP1, CCND1, IL6ST, CAST, ECM1, SMAD2, HP, FADS1, FADS2, TNC, ADAM15, AKT2, CD36, PIK3CD, ANGPT1, TNFSF10, LTBP2, COL4A2
